Paper: PMC8894384
Source: Rummagene, which extracts columns of genes from supplementary tables. Genes are given as human symbols even where the study used another organism, and not in the table's order.

Column: 41598_2022_7465_MOESM1_ESM.docx-0-gene
Caption: genes that contain different numbers of SNPs and have different LD structures. Supplementary Table **S1**  Supplementary Information
Genes (18): MCU, HLA-DOB, UGT1A10, LRRFIP2, SYNE2, HLA-DOA, OR8D2, AGTRAP, CSTPP1, DOCK3, C3orf22, FNBP4, GOSR1, CCDC7, CDH13, MCPH1, AKR1E2, TP53

Column: 41598_2022_7465_MOESM1_ESM.docx-1-Gene
Caption: genes that contain different numbers of SNPs and have different LD structures. Supplementary Table **S1**  Supplementary Information
Genes (17): AKR1E2, CSTPP1, MCPH1, SYNE2, CCDC7, TP53, OR8D2, UGT1A10, C3orf22, DOCK3, CDH13, HLA-DOB, HLA-DOA, FNBP4, MCU, GOSR1, LRRFIP2
